Paper: PMC3661531
Source: Rummagene, which extracts columns of genes from supplementary tables. Genes are given as human symbols even where the study used another organism, and not in the table's order.

Column: pone.0064691.s001.xlsx-Table_S1-Unnamed_1
Caption: data were analyzed. A total of 2267 transcripts were differentially expressed in RD cells (**Table S1**)  Transcripts regulated by DUX4 in RD cells. RD cells transfected with DUX4 expression vector and insertless vector (control) were expression profiled and fold-changes of transcripts changed in response to ectopic DUX4 expression were calculated relative to control. Welch's t test was performed to calculate the probabilities of significant gene expression changes (p<0.05) along with multiple testing correction using Benjamini Hochberg False Discovery Rate (5%).(XLSX)  Click here for additional data file
Genes (1640): TRAM1, CCNG2, TUBB, WTAP, LHX2, VEGFA, SDC2, AKAP8L, MYOG, PSME3IP1, PCYT1B, PIEZO1, SLC30A1, EEF1A1, SLMAP, SAMD9, CEACAM21, VAMP4, NAT9, SIK1, ANKRD13C, NR4A2, SGPL1, IL6ST, FOSL2, PLPP5, ZNF281, GRK2, UAP1L1, ZNF597, ZNF844, TARDBP, PRAMEF11, CACTIN, CEP44, FAM174A, SLC2A3, BLTP3B, DNAJC2, SP110, EML4, LRCH4, RRS1, PDHB, MAMDC2, PYROXD2, SORL1, CDKN2C, RNF103, PLAAT3, ADORA1, ALK, SERTAD2, MTX2, ARIH2, SARNP, LSMEM1, ZSCAN26, BTN2A1, MXD1, YY1, C12orf57, PDRG1, CPT1A, PPA2, TMEM97, MRPS22, PIGY, GCSH, HDAC1, PEA15, PTGES, SPTLC1, RASSF5, CSE1L, FAM193A, TM4SF1, AMMECR1L, GCLM, RAB31, DCP2, PINK1, TCHH, KLHL7, DACT3, SH3BGRL, MKX, CTTNBP2NL, TRIB2, UTP18, NT5DC1, NSDHL, DUSP16, GMNN, ZNF697, GPR153, SLC25A25, MCPH1, FDFT1, DAGLB, VMA21, DNAL1, TSC22D4, CC2D2A, PNMA8A, LARP4B, CARS1, AKAP17A, CCN1, MIMS2, RASSF4, CPEB2, ST3GAL5, ZNF565, ZNF317, PCNA, ZNF34, YPEL3, TMEM60, CELF2, TRIM22, FOS, CPD, RC3H2, QSER1, LMCD1, RNF7, HINT2, CDC42, WIPI2, ZMYM5, MBNL1, YPEL5, BCL2L2, TRIM8, ZNF521, RFLNB, ATP5F1C, MSMO1, MYEF2, OASL, DHX33, DCAF11, ZNF354B, PDIA6, SMAD1, ARHGEF26, LIF, RASAL2, HSPBAP1, UXS1, WBP4, DIS3L, GARRE1, KDM7A, MAP2K3, NRIP3, CXCL2, SLC40A1, MYOD1, GALM, HINFP, PTPN18, NOG, PODXL, EXOSC6, DSN1, SLC3A2, YY1AP1, MRTFB, RBSN, VDAC3, DTL, FRMD6, HSPA5, GOPC, ZNF398, TNPO2, RAP2B, PSPC1, CORO1C, CRTC2, CCNH, PPCDC, THAP10, PPP2R2A, GRPEL1, THBD, SLC7A1, TEX10, DDX50, HNRNPLL, GNAI1, RGS16, BABAM2, ATP5PD, RPA1, B3GNT5, TRIM14, PMEPA1, ADORA2B, ZNF595, SNX3, SLC8A3, ZNF667, CAMTA1, FAM107B, KLF7, ACTC1, NLGN2, ANK1, HERC6, CBR1, CENPL, ILRUN, ZFAND2A, RAF1, TCFL5, GOLT1B, COL3A1, CCDC148, KHDRBS1, PKNOX1, NUP37, JAG1, EDNRA, OSCP1, TST, LAYN, KBTBD8, CAPRIN1, ARPP19, UAP1, H2AC8, EIF1AD, PTBP2, TICAM2, PARP1, LYG1, WDR33, TMED4, ZNF304, RBM8A, NSUN2, PPP1R3F, ANAPC16, SPRY2, GNB5, MAP2K5, SIRAL2, WDR73, STOM, QPRT, STC2, FOXC1, PSMD10, IER5, NFIB, PAPOLG, CDC25A, SMARCD1, PGBD4, BUD31, MKLN1, MFF, SEMA6A, MTUS1, LAMTOR4, UBE2C, SLC26A4, ZNF567, PIM1, ALDH7A1, CHD9, RNF111, VPS8, PCSK1, DMBT1, GRPEL2, HNRNPM, SNORC, ACLY, PLEKHB2, UBXN7, POLR3D, ETV1, NRF1, PPFIBP1, EMP2, C9orf40, RHOBTB1, SVIL, SMURF1, UBE2D3, TSC22D1, MTHFSD, LRP8, CHMP1B, ANKRD10, ZNF746, SOCS5, EBNA1BP2, C17orf75, TIFA, NFIL3, ZNF655, ZNF836, IARS2, TBC1D12, DROSHA, PTGFRN, NUP62CL, ZNF408, ZNF473, CHAC1, ASB1, NTAQ1, ZNF284, ZNF280A, SUMO2, PFKM, LRRC8C, SELENOI, NPC2, SLC7A6OS, LUZP1, FCHSD2, ARMCX3, IQCB1, PUDP, COX6B1, PATL1, CCNYL1, GPT2, IRF2BP2, SAMTOR, GLS, P4HA2, KDM6B, UROS, ZNF23, CEP43, HMGCS1, SKIL, TMEM185A, POLR2C, TTC7A, TFRC, ATP6V1D, TBC1D16, PRAME, LETM2, MTCH2, SLC39A11, MYCL, GET4, ESCO1, BCL10, RBM12, WAPL, FIG4, CPVL, RIPK2, ZNF827, CELF1, STX18, FAM90A1, TOP3A, ZNF561, CHD2, CASC3, KPNA2, FJX1, NFKB2, C14orf132, ZNF282, CRTAP, EPPK1, TIMP2, DESI2, BIN1, NES, COPG2, NLRP1, ZNF383, AMOTL2, RASSF1, ANKLE2, XXYLT1, ABL2, TUFT1, SLX4, ALPK3, EIF1B, TEAD1, MARCKS, KLHL15, ATXN1, LAMA4, TBL2, AEN, ID3, KLF6, USP7, RBBP8NL, PPTC7, HINT3, DENND5B, RPA3, TOB2, COG3, ARHGEF3, SEC24A, RCHY1, DLL3, AUNIP, CENPW, ZMYM2, ZNF202, WDR18, TBX3, ZNF134, JUN, KIF18B, MPP4, DNAJB9, CCL4, RP2, HOXA9, VAMP1, PALMD, LSM1, ARF4, SOX11, CABLES1, OSER1, ZNF586, G0S2, HERPUD1, TPBG, CRISPLD1, ARL17A, MAP2, PIGA, ILKAP, PBX1, IRX3, TFB1M, ARPC5L, GAS1, HADH, SEPSECS, PHC3, LIMCH1, RELB, ASXL1, SEC31A, SULF2, CD58, CREM, ASB6, OTUD7B, AMN1, KCTD5, KRTAP2-4, CD55, ST6GALNAC5, PLEKHF2, MAP4, MMP19, PXDC1, ZFYVE26, DRAM2, SNX24, AP3M2, EFR3A, MAN1C1, SOD2, CD47, TDG, PNRC1, ICMT, RGS20, CCND2, SH2B3, SCD5, LOXL4, ZCCHC8, EIF4A3, DOCK1, IQSEC1, GPATCH2L, ARHGAP15, MBTD1, MPC1, EPHA4, YRDC, EIF2S1, IL17RD, PANK2, DAZAP2, ANGPTL2, SLC35G2, SART3, SHISA2, GOLGB1, NEURL1B, ASB7, CYLD, TRA2B, HAPSTR1, MXRA5, AVPI1, MAGEL2, ZNF222, AGO2, DCP1A, AAMDC, PPM1D, PPIG, AFG2A, POLH, MAFK, TMEM108, RBL1, CSGALNACT2, HOXA5, INF2, UBE2F, RCOR3, CDR2, IFIT3, PIGB, NFKBIE, TSC22D2, TRIM51, DLC1, ID1, SPRY1, TRIM39, PNO1, KLHL28, RNF139, CYP2R1, ADI1, SLC25A13, TOGARAM1, RAE1, SERPINE1, ZNF20, RABGGTB, KSR1, AJUBA, DMTF1, MALSU1, ENAH, OCEL1, ZNF423, DIDO1, PPP2R3C, SLC7A7, HSPA14, TMEM160, UTP14A, CSNK1A1, PGF, SNX5, PRAC1, SNAI2, ASPHD1, ZSCAN4, ZSCAN12, FNBP4, JADE3, ATOH8, H2AZ2, FGFR1, SPAG1, CCDC91, NUP35, GADD45A, LIPA, MEGF8, WDR5B, RNF25, PALLD, PLEKHM1, TNFAIP3, COBL, CCNT2, DHFR, THAP1, ZNF789, PHACTR3, HOXC6, CDH11, UBAP2L, ADAMTS6, SESN2, ATP5ME, TAB3, KBTBD2, TSPAN6, CRCP, NCOA3, SIK2, RBFOX2, ZNF777, ZNF12, GPM6B, GABPB1, THAP2, OGT, ATP2A2, COMMD3, NRAS, QKI, RRM2, CRY1, DENND10, ETS1, RNF114, SNN, EBF3, ABHD5, CHTOP, TMEM14A, ZNF350, FAABTP, HAUS1, ZNF16, LDAH, ZBTB2, H4C2, STN1, TSTD2, MRM2, SSBP2, UNKL, MIER3, RSRC2, PTP4A1, PLCXD2, TXNIP, BZW2, NDRG3, EZR, SH3RF1, ZNF622, STAT1, EGLN1, INHBE, NFATC1, BAG3, B2M, HMGXB4, LRRC37B, PEG10, MPZL1, C18orf54, UPP1, SRGAP1, DUSP6, KHDC1L, RAB11A, ZRANB1, ZCCHC2, FTH1, PRKAR1A, EPG5, TMEM268, RIPOR2, C19orf44, RAB6A, WSCD1, PPP1R7, ZFAND3, CHRNA9, PPP3CB, FAM124A, SRSF1, KIRREL1, FBXO28, DCAF6, PCYT2, IRF2BPL, IMMT, R3HCC1, MED31, DYRK2, RNASET2, CARHSP1, POFUT3, DLX1, ARMC9, TOP2A, EFNA4, MTERF4, CISD1, BNIP3L, ADNP2, ZNF22, EPHA2, RSAD2, FZD7, MYCN, LPCAT4, TMEM53, LIMA1, ANAPC7, NUAK1, LATS2, FGF2, CEBPB, ERG28, PLAAT1, NBPF4, USP53, RBMX, AP4B1, HCCS, C1orf52, UBA6, TAF1D, TPM1, ADH5, KCMF1, SLC3A1, SERPINF1, DENND5A, RIOK3, APPBP2, CALHM2, ARHGEF2, SPRED2, ADO, TUBB2A, CYB5D1, SIGLEC15, ALKBH5, CNOT8, CRTC3, PLPBP, DENND6A, PPP1R16A, SAMD4A, RNF41, PHLDA1, TMEM126A, AP1G1, PAQR4, CDK7, BANK1, ITGB3BP, PER2, VEZF1, ATAD2B, CCDC28A, STAMBPL1, ZNF211, SPRING1, PRELID3B, ARID5B, PHYH, COX14, FZD2, TP53BP2, IKZF4, PAM, USP29, DPPA3, MTHFD2, IGFBP5, H1-2, PDLIM3, H3-3B, ZNF296, ZMYND8, ZSCAN5A, TWF1, ST6GAL1, TRIB3, ETS2, NFATC4, AKAP1, CMTM8, CIT, CALU, VPS50, JMJD6, SYTL3, ZSWIM6, ARRDC4, PPP3CC, RND3, RBM23, C1orf54, MRPS15, C1orf21, CCNL1, PHACTR4, ISG20, ZNF585A, MAF, DNAJB2, CCDC32, CMPK2, SPIRE1, NNT, SQLE, MCM5, SNAPC1, HEATR3, CADM2, SLC41A3, OAS1, MYLIP, TAL2, BCL3, MTO1, PRAMEF12, ATF2, SLC25A16, FAM217B, CENPB, CDRT4, NXF1, ZNF35, VANGL1, ZNF70, ZFP36L2, USP30, PAK1, CD44, ZBTB17, KLF5, ATE1, SH3KBP1, AZIN1, RRAS2, PARP6, LAMB3, UPF3A, NDUFAF5, ITCH, PGRMC2, UNC80, DGKE, P2RX4, STX11, OGFOD1, JPH2, APOBEC3F, FAM53C, UTS2, DUSP8, SOCS6, DR1, TPM3, ZNF469, ZNF416, TMEM70, GIGYF2, BLTP3A, OAS2, TAP2, STK36, TMEM50A, MCM3, CLK3, COL6A3, PTHLH, NLRC5, CA2, TCEAL7, DNAJC12, PRKAB2, MFSD11, MTPAP, SSH2, ATXN1L, NDC1, CYTL1, ING3, GNS, AFTPH, FUNDC2, CHD7, FAM20C, MYCBP, CFAP184, WAC, ATPAF1, TP53INP2, SLC1A4, SLC7A6, STEAP3, NDUFA2, SAR1B, PID1, PNLDC1, ADA, RNASE4, TSLIG2, CHRNB1, MTHFD1L, VCF1, RFC5, RFPL1, ZCCHC24, HBEGF, E2F8, SIX1, JARID2, TMSB15B, TMEM178A, FAM162A, VOPP1, SENP5, ACAT2, CDC42SE1, INO80D, N4BP2, EDN3, RGS2, STX8, NDUFV2, RBX1, RPS6KA2, SHMT1, COL13A1, LONRF1, BCL2L11, DFFA, ZIC1, GPRC5A, LYRM1, ANAPC13, MICALL1, RETREG2, GPR107, FZD4, RAD1, FAM24B, PHC2, RMP64, IDH1, REEP1, ERRFI1, STK17B, ASNS, AREL1, AHCYL1, OLFML2B, ZFC3H1, OLFML2A, CIPC, DDAH1, ABRACL, ZNF263, BTG3, MKRN2, PDE6D, ZNF362, FAM219A, KLF10, CENPA, ATRN, SCPEP1, HMGB3, CXCL3, TENT5C, TMT1A, ASCC3, MED8, ARL4C, EXOSC3, RBM15, RPL35A, HUNK, TNFRSF12A, ENOX2, KIF3C, LRRN1, ZNF764, YAP1, DCAF12, SCD, CNST, TOX, CWC22, PLSCR1, PBX3, C1orf50, SAMD11, KHDC4, GMEB1, LARP1B, DCAF10, ZNF213, AACS, SERPINB8, FKBP7, SAT1, HMGCR, KLF4, CLEC4A, PIBF1, H4C3, NDUFB5, DAAM2, EFHD1, SFMBT1, TIMM29, ELF4, GLUL, KTI12, MN1, PTX3, SUOX, KLHL24, FAT3, KLHL41, LZTFL1, LSG1, MOXD1, NEK6, CFAP69, PPP4R1, NHSL1, PKIA, CDC16, CXCL10, PRKCQ, CAV2, RBM22, NELFA, BRAP, CDC6, FAM43A, RAB27B, SNTB1, RIT1, ZNF394, HAUS2, RREB1, SLC37A2, LTBP2, INPP5B, ZBTB35, STXBP3, NMD3, AK5, COL11A1, MED13L, ANAPC1, ODR4, KLHDC10, CNN1, SMAD6, TMCC1, PHF20L1, SRSF8, ZNF570, GLCCI1, BMPR1A, UVSSA, NEXN, CEBPG, OSR2, RMI2, BLVRA, SETD9, CXCL8, HMGN3, ZBED8L, PCGF6, TRIM43, RER1, PHB1, PASK, ZNF267, NUP98, H2AC6, TMEM41A, NABP1, GPNMB, SAC3D1, EAF1, TKT, MVB12B, SNUPN, SOCS3, CBFA2T3, PRRC1, SCYL3, E4F1, PTGER4, UROD, ING2, GALNT15, EPB41L4B, DBI, VCPKMT, BRD2, EED, FAXDC2, GPR17, PSAT1, STMP1, GTF2IRD1, TIGD1, ZNF175, EGFR, ACTN2, FBXW2, NCAPH, PSMG4, ALKBH7, NDUFB10, PLAGL1, CREBRF, UBE2D2, PCDH7, DHX30, RAB9A, ZNF432, FZD5, ABCC6, SYT17, DTX3L, CNNM3, ATG5, MSI2, PBXIP1, PLK3, MYOZ2, KANSL2, ZNF148, SET, TPGS2, ATG14, RAB21, IL11, PPP4R3B, CLK2, NUDT19, ZNF507, FOSL1, FAHD1, NECAP2, CEACAM1, RABIF, MAP3K7CL, ZNF569, SLC29A2, YWHAB, PCDHB10, GOLGA7, STX16, PTS, SMARCE1, GTF3C4, PRKD1, DDIT4, PIGL, DTNA, CXCL1, NNAT, IFT20, METTL9, SETD5, FILIP1L, HDIP1, TFPI, JAG2, TYW5, CHEK2, LUC7L, HS3ST3B1, FUBP3, KIAA0319L, EIF5, POLR2L, HSPA9, PCLO, RCAN1, FOXJ3, THUMPD2, AIF1L, FAF1, CREB1, SOBP, DERA, NQO1, CDKN2AIP, PURB, TNFAIP1, UBE2D4, CCND1, LGR5, OXR1, PFDN6, MGST2, DUT, NTAN1, XRCC5, SLC7A5, SV2A, ALS2, ARRB1, PTPN21, YOD1, PAFAH1B1, TASP1, FUBP1, AKR1C2, ATF3, TGIF1, H2AX, FOXG1, DUSP1, FEM1B, THNSL1, RC3H1, BANP, TMEM106A, CRYZ, DNTTIP1, ARHGEF10L, XRN1, ZKSCAN5, ZNF75A, EGR1, SLC17A5, CGRRF1, NMI, CXXC5, SPMIP4, IFT25, LY6K, MBD1, BLZF1, VPS35, ESYT2, CETN2, E2F7, GSK3B, DUSP5, ARLN, VEGFC, FZD1, MAFF, SLC15A4, EGR3, CRAMP1, HSPB8, POPDC1, DCAF1, LIG4, ASAP3, BCL11A, C2orf42, IKZF5, ESCO2, IDI1, ZNF550, MED28, PDE12, SPTLC2, NUDT5, BAG1, MIMS1, COL4A1, CLN5, CHRNA1, OIP5, EDN1, PLCG2, PRPF38A, WHR1, MBD3L2, UPF3B, TRMT10C, XBP1, RDH10, PROSER2, ULBP2, CBLN2, ARL6IP1, MYNN, PRKCA, CCDC12, DLX2, NREP, TIAL1, DET1, KLHL42, PEX3, PRIM1, OSBPL2, ZNF207, PRMT2IP, BCOR, ZNF274, MCM9, VDR, SP140, CCL5, VPS25, PIP5K1A, TAF4, NOCT, PCDHB2, ATG101, NQO2, LEKR1, ZC3HAV1, BRD1, MED13, NFU1, GPBP1L1, RNASEH1, DCAF13, ALKBH1, BHLHE40, PRAMEF10, DBR1, PPP2CB, ST13, SC5D, RASL11B, STK3, VMP1, SMAD9, HIVEP3, PCDHB6, PPA1, EIF4E2, AHNAK2, ZNF217, OSBP, TOMM20, ARID4A, LMO4, LRR1, SARAF, LGALSL, MCL1, CERS5, ANKRD13A, DLD, QTRT2, MCHR1, UGGT1, MT1M, SFT2D2, PLK2, SOCS2, POFUT2, RFPL2, GMEB2, GREM1, CLMN, MFAP1, ZNF273, SIAH1, IFT38, ZBTB34, LARP6, GMFB, PCYOX1, INPP1, YAF2, ZNF26, STK40, GZF1, FABP3, HOXB4, RCAN2, TNFRSF10B, BEX1, COQ10B, PMAIP1, NFYA, CLIP1, ZNF266, MRPL3, CCDC127, MED11, YWHAZ, KCNG3, SUN1, TOP1MT, KCNK10, ARID4B, OTUD1, HOXA3, TMEM107, SELENOS, LTA4H, JUP, SYNM, MRPS30, RNF138, H2AC18, SLC25A23, AP3S1, PDPK1, ARF1, TRIM48, CALM1, ZFP36, CREBZF, AK1, NUDT4, GPR176, PTPRF, NRG1, ZBTB39, ZC3H11D, CCNA1, BUB3, ZNF670, ZNF410, XTBD1, CMBL, CAMK2D, SCAF8, GEM, IL6, COL14A1, ZEB2, FAM117B, DHCR24, IGL, CHIC2, IL15, SPARC, CLHC1, KMT5A, TOX4, SPTBN1, SERBP1, SCYL2, PVR, LSS, NUPR1, SKP1, CYP2C9, MAFG, SAMD5, NT5E, ZSCAN25, HTR2B, MB21D2, TRIM11, INSIG1, FST, PILRB, GAS2L3, RFPL3, MYH10, KLF13, METTL13, MAPKAPK2, VPS33A, PAPPA, IMPA1, MSANTD2, TRIB1, ALYREF, SKAP2, CWC25, GCNT1, GCNA, SLC35H1, TRIM49, COL15A1, NUP58, LRRFIP1, DNAH17, ING1, B4GALT5, RNF145, DLG1, HTRA1, ARMC8, DHTKD1, DECR1, VAT1, ALG2, GGA2, SLC34A2, RP9, CEBPD, EIF5A2, NUDCD2, MKRN1, MTURN, ZNF212, SAP18, GADD45B, MTMR3, CORO2A, PRR14, RIMKLB, TTC28, SNX7, TTC17, CECR2, SLC6A6, PTGR1, TMEM119, NOA1, PSME2, ABTB2, ERLEC1, PITHD1, LRP10, THBS2, FAM199X, SLC71A1, APOO, LRRFIP2, WNT5A, PPP3R1, TADA1, WHAMM, ZSCAN32, ICE2, CUX1, TSPAN3, IL6R, MT1F, PDK3, NCOA5, STC1, TCF25, EVA1A, SLC39A14, PCDH18, RBM33, HEY1, ARFGEF3, UBAP1, ALPG, KITLG, CIDEC, SP8, HEXIM1, FARP1, ARL13B, USP36, SMG8, NAV1, CTHRC1, NASP, FGFR3, KIF9, VAPB, BCLAF3, GSTM3, PIR, JDP2, WIZ, PRXL2A, PPEF1, TRIP13, MRPS25, PSMC3IP, PIGV, PHLPP2, ABHD11, CNKSR3, MRAP2, CEP76, BDH2, SOX8, DUSP10, BRD3, SYT11, HPCAL4, TMEM39A, CHST3, BACH1, CDON, IFI44L, ZBTB21, ATP5MG, FBXO5, CDV3, ICA1L, PPP1R15A, BAHD1, ESD, TFDP2, PTGR3, SNAI1, C1GALT1C1, STRIP2, OTUD3, HERC5, PDE4B, SLC2A10, HOXC9, DPYSL2, LOX, LURAP1L, DNAJC27, SRF, AXL, SYNE1, CERS6, ETFA, LCLAT1, ZNF649, NFKBIA, TLL2, PPRC1, SKI, BNIP1, BRF2, PBDC1, PLD1, PGAP1, FYRD1, NKX3-1, ZNF287, CLIC4, DRAXIN, CNPY3, CD99L2, BTN3A3, POLE4, FEM1C, GORAB, SRXN1, BOC, FDPS

Column: pone.0064691.s006.xlsx-Sheet1-Table_S6_Transcripts_functioning_in_NRF2_mediated_oxidative_stress_response_pathway_regulated_by_DUX4_in_RD_cells
Caption: stress, while 39% of them were reported to be involved in anti-oxidative stress responses (**Table S6**)  Transcripts functioning in NRF2 mediated oxidative stress response pathway regulated by DUX4 in RD cells. Transcripts functioning in NRF2 mediated oxidative stress response pathway, the third ranked canonical pathway regulated by DUX4 in RD cells, were identified through IPA.(XLSX)  Click here for additional data file
Genes (31): MAFF, MAF, MGST2, RBX1, BACH1, RRAS2, ACTC1, DNAJB2, PRKCA, CBR1, FOS, NQO1, PRKCQ, JUN, HERPUD1, PRKD1, DNAJB9, FOSL1, SOD2, RAF1, GSTM3, MAFG, MAFK, GCLM, MAP2K5, NQO2, NRAS, HSPB8, FTH1, MAP2K3, GSK3B

Column: pone.0064691.s004.xlsx-Sheet1-Table_S4_Transcripts_functioning_in_immune_response_pathways_regulated_by_DUX4_in_RD_cells
Caption: p<0.01, FZD2 (1.5 fold, p<0.05), FZD4 (1.5 fold, p<0.01), and FZD7c (1.6 fold, p<0.01) (**Table S4**)  Transcripts functioning in immune response pathways regulated by DUX4 in RD cells. Transcripts identified in the top ranked canonical pathway regulated by DUX4 in RD cells were identified through IPA.(XLSX)  Click here for additional data file
Genes (45): NFKBIE, FZD4, CEBPG, NRAS, PPP3R1, ATF2, NFATC1, CEBPB, SOCS3, CAMK2D, RAF1, MAPKAPK2, PRKCQ, IL6R, NFATC4, RRAS2, FZD2, CEBPD, PLCG2, NFATC2, PRKD1, MAP2K3, CCND1, CCL5, VEGFA, PGF, JUN, FOS, FZD1, IL6ST, PPP3CC, CSNK1A1, VEGFC, CREB1, FZD7, WNT5A, IL6, IL15, FZD5, FGF2, GSK3B, PPP3CB, CXCL8, PRKCA, NFKBIA

Column: pone.0064691.s005.xlsx-Sheet1-Table_S5_Transcripts_functioning_in_BMP_signaling_pathway_regulated_by_DUX4_in_RD_cells
Caption: the BMP signaling pathway while 35% of the changes indicated activation of the pathway (**Table S5**)  Transcripts functioning in BMP signaling pathway regulated by DUX4 in RD cells. Transcripts functioning in BMP signaling pathway, the second ranked canonical pathway regulated by DUX4 in RD cells, were identified through IPA.(XLSX)  Click here for additional data file
Genes (16): PRKAR1A, SMURF1, RAF1, CREB1, NFKB2, RRAS2, NOG, SMAD6, SMAD1, JUN, SMAD9, NRAS, BMPR1A, HOXC9, FST, ATF2
